Paper: PMC8634471
Gene lists read by software from the paper's tables and supplementary files (Rummagene). Names were converted to human gene symbols, whatever the organism studied; row order is not kept.

Column: fphar-12-772510.nxml--Family
Caption: (NRTKs). Of all the 90 known tyrosine kinases, 58 are RTKs from 20 subfamilies (**Table 1**)  Classification of RTKs according to familyEGFRInsulin RPDGFRVEGFRFGFRCCKNGFRHGFREPHRAXLTIERYKDDRRETROSLTKRORMUSKLMRUndetermined
Genes (14): AXL CCK DDR1 EGFR KDR LTK MET MUSK NGFR PDGFRB RET ROS1 RYK TIE1
